Gene lists read by software from the paper's tables and supplementary files (Rummagene). Names were converted to human gene symbols, whatever the organism studied; row order is not kept.

Genes (469): ADGRB1 SATB2 ZNF589 APOE LRGUK COQ5 RRP9 KMT2E SERPINC1 ACADS GPX5 USP28 ARMC2 TCEA3 SIX3 OR2H1 UBE2K WDR83OS RFT1 AKR1B10 GAS2L1 EWSR1 PM20D1 ZSCAN12 MAS1L ZNF184 DDX56 STIMATE-MUSTN1 ARL17B PRSS16 OR2W1 FBXW9 SFMBT1 WDR6 TCP10L KDM4B ALAS1 SCGN FBXO41 GATC NCAM1 TMPRSS5 MRPL35 NICN1 DCC IGSF9B ITIH3 NDUFAF3 RHBDD3 LRP1B ZSCAN23 TNN AKAP6 LAMC1 SLC26A6 ZNF436 FASTKD4 POU6F2 H1-1 ID4 BSN INKA1 LYNX1 RC3H1 LRP4 LAMA5 CITED4 H2BC13 ZKSCAN8 MAP4 PACSIN3 THOC5 TNPO2 ITIH4 CCDC71 H4C11 KCNC2 ANKK1 TMEM89 HPF1 TMED4 IHO1 KLHL20 CHMP3 GMNN NAT8 STH EXT1 PURB KIAA0825 H2BC4 CSTPP1 APOBEC3D P4HTM RPL9 TMEM170B GET3 NEDD9 SLC17A1 MGA GNL3 H2BC15 GET1 NKAPL WDR83 PLCL1 BCAM UBD JMJD7 MST1R HMGN1 ZSCAN16 H1-3 OR5V1 ZKSCAN4 LAMB2 COL7A1 GANC H2BC11 LAMC2 OR11A1 DALRD3 ZNF322 HTR3A SPINK8 MTMR3 ARL17A UQCC5 EEF1AKMT2 SELENOK IP6K2 CDHR4 MLEC SLC45A3 AK6 POM121L2 QARS1 PROB1 DAG1 RNF123 NME6 H1-5 TRIM27 CACNA1I BTN2A1 SPPL3 SRPK2 BTN3A1 TKT KIAA0040 MRPS14 BHLHE22 SEMA3G GPX6 OR2H2 RNF103-CHMP3 DHPS APOC1 JADE2 MAPKBP1 GPX1 ARHGAP27 KIF3C OR2J1 RABGAP1L GABRA1 TSNARE1 TP53I3 ZRANB1 DPP4 RSPH1 NF2 EXOC4 IRF6 HTR1D SLC17A3 WDR82 GABRB2 SLURP1 DUSP11 H1-4 MAIP1 BRWD1 PBRM1 SLC35B4 ZSCAN9 SHISA5 RNF103 PSCA IP6K1 MAPT ARHGAP1 CCDC117 H2AC11 ZNF165 POU5F2 APEH SKIC3 SCAP SRSF9 SLC41A1 EMID1 RAB29 HOOK2 ZNF391 ELK4 BTN3A3 MCM6 ZNF490 PRKAB1 TRAF3IP3 CDC25A C2orf69 RBFOX1 TCTA RBM6 UBXN4 OR12D3 H2BC12 CXCR4 ABT1 CENPL IMMT NDST3 ARPC5 ARIH2 H2AC1 CCM2 PTRHD1 TREX1 POC1A NOL4 SCAND3 FEZ2 H3C4 FTCDNL1 CENPH BTN2A2 RAD54L2 H2AC6 SEMA6D PDS5A HYAL3 CABP1 ARB2A ANKRD45 MDK LRFN5 HAUS6 ZNF709 NCKIPSD SPPL2C H2BC5 NR2F1 STAB1 WNT8A KCNJ3 H2AZ2 GABRA6 PPM1M RORB CENPO FOXO6 H4C3 CLCN3 TCF7L2 H2AC7 METTL14 TLE1 PRDX6 PPIL6 OSBPL2 ZNF791 SLC26A9 ALMS1 NACAD KDM3A STIMATE KLHDC8B ZNF408 GLYCTK ZBTB37 CAMP SMN2 FBXW12 NUCKS1 ORC4 LAMB3 GPLD1 MAN2B1 OR2J2 SLC25A20 BTN3A2 TPRKB PDIA6 H2AC13 PIP4K2A TYW5 THEM6 PPIA RHOH OR2B2 PLXNB1 SAMD12 OGDH GGH CHST15 KCNK15 N4BP2 REEP1 C3orf62 KANSL1 NECTIN2 CACYBP NCOA1 SLC9C2 GABRA2 ADRM1 SLC17A4 PLGLB1 EFR3B ZNF311 VPS37D UBA7 TTC12 ZKSCAN3 TRIM38 PRKAR2A ASAP3 BTN1A1 CHCHD3 GRIN2A MGAT3 SLC4A10 GTF2H2C CTNNA1 PDE9A RIPOR2 PROX1 RIMS4 OR2B6 MBD5 SLC24A2 PLEKHM1 NIPSNAP1 H4C8 MAPK8IP1 POMC GPR26 CAV2 GLT8D1 TMEM229A LHFPL3 HNRNPR POLR1A PTPRD PGBD1 H3C12 OR10C1 IMPDH2 CCDC125 NAA80 CRIM1 GLIPR1L2 C1orf74 GABRG1 RNASEH2A UCN2 SMIM14 USP19 TNFSF4 THSD7B NEK4 PRDX2 ARRDC5 CARMIL1 BEST2 NEFH NSF LACTBL1 MCTP1 HFE PLA2G4B QRICH1 MUSTN1 NMNAT2 KDM1A H1-6 PUS7 UTP25 HTR3B CDH7 PFKFB4 AKT3 SMG7 KLB DRD2 CDK13 CELSR3 SPCS1 FOXO3 E2F2 HMGN4 TWF2 ITIH1 LRRC37A SH3RF1 ZSCAN31 RAD17 ALDH5A1 ADCY3 TMA7 ARC RFPL1 DARS2 UNC119B SMIM21 MST1 ATRIP RHOA STARD9 GPR52 PSMG1 AP1B1 CTBP2 LUZP1 MSRB2 CD46 GABBR1 H2BC1 LY6H LRRC37A2 ZMIZ2 SLC17A2 DNAH1 UQCR10 LY6K OR2J3 FARSA ACVR2A P2RX4 PTBP2 H1-2 ELOA DNAJC27 SLC30A5 NISCH TRAIP C12orf43 NT5DC2 USP4 SDCCAG8 CCDC51 SH3BGR OR14J1 NEK1 PTPRK SPATS2L MYOT STAMBP WNT3 TOMM40 GMPPB CIMIP7 NCF2 AMT LCA5L PRADC1 OR2B3
Column: 41467_2024_52222_MOESM4_ESM.xlsx-Supplementary_Data_13-Supplementary_Data_13_The_prioritized_genes_identified_by_MAGMA_software_for_cognitive_processing_speed

Genes (493): GPX1 CENPH CARMIL1 ZNF589 RORB TTC12 MGAT3 LRRC37A2 LUZP1 RC3H1 KCNJ3 SLC41A1 SPPL2C RFT1 HPF1 PDS5A CENPO AMT OR2J3 GPR26 RHOH MBD5 GABRG1 H3C8 COL7A1 GLT8D1 ARPC5 CCDC117 SEMA3G C3orf62 ADGRB1 GATC BTN2A2 TCP10L PSMG1 GABRA6 STH NR2F1 ZNF311 IRF6 PRSS16 H3C4 ZSCAN31 IHO1 JADE2 RABGAP1L OGDH OR2B3 ZNF408 H2AC14 LAMA5 TREX1 H4C9 NCOA1 PACSIN3 MUSTN1 FASTKD4 MLEC ZSCAN12 H2AC15 H3C3 MST1 TOMM40 STAB1 H3C1 KLHDC8B C2orf69 H2AC16 MAPKBP1 KMT2E E2F2 ZMIZ2 USP28 ELK4 BCAM NT5DC2 UBA7 SPCS1 ARRDC5 FEZ2 FBXW9 NF2 MRPS14 KIAA0825 CACYBP H4C3 ZRANB1 ZKSCAN8 ARC EXT1 TCEA3 GALNT13 BTN3A3 PLEKHM1 RBFOX1 CIMIP7 DDX56 AKT3 QRICH1 DNAH1 CITED4 ZNF322 SMG7 HMGN1 H2AC17 RAB29 LRRC37A SCGN FARSA WDR82 SMIM14 MRPL35 OR2W1 OR2J1 BSN PPIA H4C8 ATRIP RRP9 UBXN4 WDR6 ITIH3 CXCR4 RSPH1 RBM6 NCKIPSD SEMA6D USP4 ARIH2 TRAF3IP3 H4C12 SLC17A4 CCDC51 TSNARE1 UNC119B OR12D3 SH3RF1 LAMB2 EWSR1 REEP1 ADCY3 H2AZ2 MTMR3 NAT8 CD46 ZSCAN9 PLGLB1 ADRM1 SMN2 GGH CELSR3 GTF2H2C SLC17A1 NISCH DAG1 ACADS STARD9 PLA2G4B DPP4 NCF2 ELOA GABRA2 MCTP1 HTR1D H4C2 H3C10 MAN2B1 MAP4 CDH7 HTR3A SHISA5 DCC USP19 TMEM170B APOC1 RPL9 NEFH GABRA1 SLC17A2 SCAP H2BC9 OR2J2 PRKAB1 H2BC17 BTN3A2 IMPDH2 CABP1 NEK4 SMIM21 LY6K SLC35B4 RIMS4 H4C13 IP6K1 OR2H2 CRIM1 H2AC1 ALMS1 H1-2 LRP1B H2BC5 THOC5 MSRB2 UQCR10 RNF103-CHMP3 H4C7 CHMP3 CACNA1I WDR83OS GNL3 ZNF709 CTNNA1 NEDD9 ANKK1 GPR52 SPATS2L GPX6 HNRNPR NME6 KIAA0040 DUSP11 FBXO41 H4C11 HAUS6 MDK ZNF184 MAPT LHFPL3 SLC45A3 ABT1 PURB PLXNB1 H2BC13 CCM2 ARL17A RHOA PSCA ALDH5A1 BRWD1 APEH DARS2 SRPK2 SELENOK RHBDD3 H2AC7 AP1B1 LAMB3 NEK1 H3C2 BTN3A1 ZKSCAN4 WNT8A CSTPP1 OR11A1 SLC26A6 GLYCTK NICN1 TPRKB KDM4B P2RX4 CAMP SIX3 UQCC5 H4C6 CCDC125 GMPPB ANKRD45 SLC25A20 GAS2L1 LY6H KCNC2 AKAP6 H1-3 SAMD12 H1-5 SLC9C2 H3C12 RAD17 H2BC11 COQ5 ARHGAP27 TNPO2 P4HTM PIP4K2A UBE2K MST1R NECTIN2 STIMATE RAD54L2 H3C11 PPM1M NOL4 OR12D2 DALRD3 KLHL20 SPINK8 PRDX2 HTR3B OR14J1 ZNF791 TLE1 OR10C1 TYW5 MGA H2AC6 POC1A GLIPR1L2 AKR1B10 LRFN5 H4C1 LRP4 SPPL3 FOXO6 N4BP2 H3C6 ID4 SLC30A5 FBXW12 POU5F2 EXOC4 HMGN4 KDM1A MAS1L TRAIP THSD7B ITIH1 UBD TMED4 PROB1 TWF2 MAPK8IP1 SLC4A10 FTCDNL1 CDC25A LAMC2 GABRB2 PFKFB4 POM121L2 PRKAR2A TMEM229A LAMC1 OR5V1 TCTA IGSF9B LRGUK C1orf74 RNASEH2A GET3 WDR83 UTP25 SDCCAG8 GPX5 PBRM1 ALAS1 APOE NIPSNAP1 STAMBP H2BC1 SRSF9 ZNF391 TMA7 ZNF490 H2BC12 ARL17B RIPOR2 H2AC4 NDUFAF3 APOBEC3D TP53I3 PM20D1 BHLHE22 DNAJC27 SERPINC1 CDHR4 HOOK2 PTPRK ZSCAN23 SFMBT1 SATB2 PRADC1 H2AC13 SKIC3 EFR3B STIMATE-MUSTN1 IMMT PTRHD1 DHPS SCAND3 H1-6 TAF9 OR2B6 RNF123 H1-1 GMNN INKA1 PLCL1 EMID1 EEF1AKMT2 PGBD1 BTN2A1 H2BC3 TRIM38 SH3BGR ZNF165 FOXO3 TRIM27 NACAD THEM6 LCA5L CTBP2 C12orf43 NSF POU6F2 VPS37D CHCHD3 CAV2 NDST3 JMJD7 GRIN2A TMEM89 RNF103 MYOT GPLD1 CHST15 SLURP1 POMC GABBR1 SLC26A9 UCN2 DRD2 SLC24A2 OSBPL2 PUS7 ZNF436 PTBP2 PPIL6 KCNK15 BTN1A1 GANC TCF7L2 ZKSCAN3 HYAL3 TNN ASAP3 PDIA6 RFPL1 ITIH4 BEST2 KDM3A TNFSF4 TKT GET1 ZSCAN16 ACVR2A H4C5 ORC4 TMPRSS5 CDK13 LYNX1 H1-4 IP6K2 CENPL CLCN3 PTPRD ARB2A KLB KANSL1 PDE9A LACTBL1 H2AC12 H2BC15 ARHGAP1 NCAM1 MCM6 OR2B2 SLC17A3 OR2H1 NMNAT2 H2AC11 METTL14 NKAPL NUCKS1 PROX1 H4C4 HFE WNT3 H2BC14 ARMC2 CCDC71 POLR1A KIF3C PRDX6 ZBTB37
Column: 41467_2024_52222_MOESM4_ESM.xlsx-Supplementary_Data_13-Unnamed_1

Genes (493): TNN STAB1 OR2W1 SHISA5 KCNJ3 GMPPB UNC119B RRP9 BSN ZNF490 CELSR3 BTN1A1 ZNF391 IGSF9B GABRA2 PRADC1 LUZP1 NACAD CDC25A RIPOR2 PTPRK PIP4K2A RC3H1 RABGAP1L P2RX4 GABRB2 AMT PRSS16 CITED4 BTN3A2 TMEM89 NSF OR12D2 BHLHE22 USP28 SAMD12 H2AC7 SCGN OR10C1 CCDC71 MGAT3 ATRIP OR12D3 GABRG1 FBXW12 JMJD7 HTR3B RHBDD3 ACADS ZSCAN12 RAD17 NKAPL IMPDH2 MTMR3 KDM3A SPCS1 E2F2 H2AC16 ZNF165 H2BC15 FBXO41 LAMB2 SLC30A5 PLGLB1 MAP4 EMID1 H2AC11 INKA1 STIMATE UTP25 CXCR4 AKT3 ALMS1 H4C2 GABBR1 IHO1 TCTA SPINK8 ITIH1 GPR26 SCAND3 H2BC14 METTL14 ZSCAN31 TWF2 H2AC17 ARRDC5 POU5F2 NMNAT2 NICN1 MST1R CDH7 ZSCAN16 IP6K1 TRAIP VPS37D TAF9 NF2 H3C3 H3C1 BEST2 BCAM ALDH5A1 BTN3A3 KCNC2 WDR83 OGDH CCDC51 SLURP1 CHCHD3 GAS2L1 KLHDC8B H2AZ2 KLB TTC12 TSNARE1 RBM6 NCOA1 PFKFB4 CAV2 H4C6 EXT1 PLEKHM1 APOBEC3D ZNF311 H1-1 NECTIN2 HOOK2 ARHGAP1 ZRANB1 DDX56 H3C4 H1-2 C12orf43 MSRB2 GLIPR1L2 SLC41A1 CENPH NOL4 RFT1 C3orf62 TMEM229A NCAM1 H1-3 NEDD9 H1-5 LRRC37A2 SMG7 TMED4 ANKRD45 CLCN3 UBXN4 RFPL1 EWSR1 CDHR4 APOE HMGN1 STIMATE-MUSTN1 OR2B2 H2BC5 SATB2 N4BP2 SRSF9 KCNK15 RPL9 HTR3A CTBP2 FARSA TMEM170B H3C6 H2AC13 PPM1M H2AC4 ZKSCAN4 HYAL3 FBXW9 CACYBP H4C3 NCF2 GALNT13 LACTBL1 OR11A1 OSBPL2 LHFPL3 PTPRD TP53I3 PROX1 POC1A POM121L2 RSPH1 KIAA0825 H2BC9 SEMA3G LRRC37A TYW5 SKIC3 ARPC5 GPX5 PACSIN3 LAMC1 CD46 APOC1 BTN3A1 KDM1A SLC26A9 TKT H2AC1 MGA GPR52 ZKSCAN8 GET1 ASAP3 H1-6 GNL3 RAB29 H2BC11 SLC9C2 CCM2 SRPK2 H2AC6 ALAS1 THSD7B PDIA6 SMIM21 PLXNB1 SLC25A20 GPX6 ADRM1 H2AC14 NAT8 USP4 ZSCAN23 RORB TREX1 CAMP MAS1L OR2B6 SLC35B4 WNT3 CABP1 STARD9 TRIM27 CCDC125 RAD54L2 HFE RNF103 COQ5 LRFN5 IP6K2 H4C8 H2BC17 LRGUK LYNX1 KMT2E MRPL35 ZMIZ2 LRP1B PDS5A ARB2A GTF2H2C TNFSF4 CTNNA1 DNAH1 ARL17A FEZ2 GABRA6 PURB ADCY3 ZNF436 MCM6 H4C13 ACVR2A PRKAB1 HAUS6 CIMIP7 H2AC15 EFR3B RHOA PRKAR2A UQCC5 PDE9A LRP4 H4C5 APEH MAN2B1 MUSTN1 ITIH4 HPF1 ID4 DALRD3 CHST15 SLC17A2 ARMC2 EEF1AKMT2 LY6K GABRA1 GATC ZSCAN9 KLHL20 ELK4 LAMA5 TCP10L MLEC POLR1A DHPS RHOH PLCL1 OR2H2 PSCA LAMC2 BRWD1 KIAA0040 MYOT RBFOX1 JADE2 H3C2 H4C4 TLE1 RIMS4 AKAP6 UQCR10 PROB1 GGH UBD POMC PRDX6 USP19 IMMT NISCH SLC45A3 H4C1 C1orf74 CRIM1 QRICH1 TPRKB MAPK8IP1 ARHGAP27 COL7A1 GMNN NDUFAF3 RNF123 GPLD1 NEK4 HNRNPR ITIH3 OR2J2 OR5V1 FNDC3A ARL17B SIX3 NME6 RNASEH2A CENPL TMPRSS5 UBE2K ZNF589 NR2F1 STAMBP PUS7 FOXO6 DNAJC27 SLC17A3 LAMB3 CHMP3 PM20D1 PTBP2 WDR83OS KIF3C SMIM14 SLC26A6 DPP4 PPIL6 MAPKBP1 LY6H WNT8A PLA2G4B H2BC3 ZNF709 NUCKS1 TNPO2 H4C12 EXOC4 OR2J3 SPPL3 BTN2A1 H2BC12 DARS2 SLC17A4 ADGRB1 NT5DC2 MBD5 OR2B3 PGBD1 PSMG1 CCDC117 CSTPP1 SFMBT1 H3C12 H1-4 MST1 SPATS2L H4C11 TMA7 PPIA ARC TCF7L2 SLC17A1 MRPS14 ARIH2 GLT8D1 ANKK1 WDR6 H4C9 AKR1B10 RNF103-CHMP3 REEP1 ELOA SPPL2C GANC H2BC1 ZKSCAN3 TCEA3 NIPSNAP1 ORC4 WDR82 STH TRAF3IP3 NEK1 THEM6 P4HTM ZNF791 CACNA1I ZNF322 H3C10 SCAP SLC4A10 KANSL1 GRIN2A GPX1 MCTP1 H3C8 FOXO3 TRIM38 DCC THOC5 HTR1D LCA5L POU6F2 OR14J1 CARMIL1 NCKIPSD DRD2 CENPO SERPINC1 GET3 TOMM40 H4C7 ZBTB37 AP1B1 C2orf69 H2BC13 NDST3 SLC24A2 PRDX2 MAPT HMGN4 DAG1 ABT1 OR2J1 IRF6 GLYCTK SH3BGR UCN2 ZNF184 PBRM1 UBA7 BTN2A2 SEMA6D SMN2 SDCCAG8 KDM4B FASTKD4 OR2H1 PTRHD1 CDK13 FTCDNL1 MDK H2AC12 ZNF408 H3C11 NEFH DUSP11 SH3RF1
Column: 41467_2024_52222_MOESM4_ESM.xlsx-Supplementary_Data_13-Unnamed_8

Genes (412): NUPR1 TMEM170B SLC26A6 TNN RFT1 UBD SPAST GNMT SLC17A1 ATF4 H2AC6 C3orf18 NDUFA6 NPIPB8 GNAI2 TEX261 ITIH4 CSNK1E SMDT1 NAA80 MST1R GPR52 EIF3CL GANAB NFATC2IP STAB1 ZNF165 CDC7 OR2B2 ABT1 NDUFAF3 CHEK1 MAU2 UBE2D3 PPIL6 SLC6A9 MGAT3 NCKIPSD EP300 BTN2A1 OR2H2 MAPKAPK3 KCNJ4 MRPL2 TJAP1 ADGRB1 GNL3 IP6K2 RIPOR2 AMT KDELR3 TRIM27 GOLGA6L9 SREBF2 TTBK1 RBM5 SEPTIN3 RABEP2 SCAF1 RAD54L2 HFE NPIPB7 H2BC4 MON1A VRK2 H2AC7 SLC30A6 ZNF800 H3C12 ITIH1 HOMER2 ALDH16A1 CACNA1I UBA7 RRAS LMBR1L MRPS14 FKBP11 AIMP1 TMEM89 NAGA H4C8 CLNK APOBEC3A DPH2 LPAR2 BANK1 HYAL3 GPX6 CALN1 C3orf62 NEDD9 CYP2D6 SH2B1 SNU13 PRR12 RBM25 IP6K1 NEK4 DRC2 FADS3 ZNF101 RBL2 APOBEC3D TMA7 FLT3LG RPS17 SFMBT1 PSEN1 ITIH3 SOX11 CDHR4 SHISA8 FOXO3 RPS11 MAD2L1BP IFRD2 EXOC4 OR14J1 CHCHD3 ATRIP TUFM SAXO2 CYB561D2 NKIRAS1 SULT1A1 BTN3A2 SBK1 TREX1 H2AC11 ACOT4 KDM4A BIRC6 SLC17A2 LSMEM2 ATP6V0B H2BC15 USP4 COL16A1 ST3GAL3 TRPM4 KLC4 PTP4A2 OR2J1 FCGRT GLYCTK RABGAP1L C15orf40 HEMK1 RHOA H1-1 B4GALT2 SULT1A2 HNRNPUL2 BARHL2 CCDC24 OR2J3 TRAIP ATP13A1 ZNF638 BTBD1 PSMD14 ZC3H7B H1-2 PEF1 SYNGR1 SLC39A8 PAPLN ARF3 XPNPEP3 DYSF BSN SEMA3G ZKSCAN4 OR2J2 WDR6 NICN1 SLC17A3 DNASE2 UQCC5 HEATR4 ACOT2 LRRC4 DAG1 MST1 C1QL4 SLC9C2 DCAF4 ARIH2 AP3B2 DOCK3 WDR82 ZBTB37 CLN3 SPCS1 ADGRB2 HS3ST1 NAALAD2 H2BC12 TLE1 STIMATE INKA1 CAMKV NT5DC2 BTN3A3 L3MBTL2 OR2W1 ARHGAP15 PKNOX2 PRKAG1 HMGN4 MUSTN1 CHADL DHH TLR9 GMIP FADS1 BTN2A2 HOOK2 OR2B6 SEMA3F ARTN SCAND3 GRM3 XRCC6 XPO6 H2BC5 TM6SF2 BTN1A1 XPO5 TCTA APEH GCC1 NPIPB9 DAGLA MEX3B NPIPB12 ZSCAN9 UCN2 LAT PPM1M FADS2 DALRD3 NR1D2 PDIA6 GCDH BTN3A1 H2BC13 RHEBL1 ALAS1 AMIGO3 ZNF311 LY6H H2AC13 CD19 ATF5 HCRTR1 TEF MIEF1 EFL1 PHETA2 TUBA1B PRKCD RANGAP1 SGF29 FAIM2 WBP2NL RPL3 OR2B3 POLR3H TAB1 BCL11A CUL7 SND1 TSNARE1 GPX1 GNAT1 CPT1C MAS1L MYRF IPO13 RNF123 FEZ1 SH3D19 OR12D3 PRSS48 NPRL2 GATAD2A LONRF2 ZNF391 ANKRD45 MCEE ZSCAN31 RPL15 ELAPOR2 OR2H1 ACOT1 SERINC2 AKTIP PRPH2 YIPF4 ZSCAN23 GLT8D1 NFIX P4HTM H2BC11 TANK ZNF184 PBRM1 AKR1B10 PPA2 OR10C1 CSDC2 H1-6 PBX4 NOSIP ZNF322 TET2 CUL9 POM121L2 HDGFL3 DNPH1 SRF YJEFN3 ATP2A1 AKAP6 XDH CCDC71 NKAPL TUBA1C AFF3 PRDX6 IHO1 PEX6 CENPM HYAL1 ATXN2L OR5V1 MEI1 IRF3 QRICH1 SCGN TCF20 POC1A DESI1 CARMIL1 RBM6 PMM1 H3C4 GMPPB GABBR1 PRKAR2A PRSS16 ZNF318 KMT2D ZFYVE1 ZKSCAN3 CCDC134 ARMC2 ZSCAN16 POLR2F RCN3 OR11A1 DAND5 PRRG2 CPEB1 MAN2B1 EIF3C H1-5 FSD2 RC3H1 DARS2 MEF2C SYT1 DNAH1 TNFRSF13C PTK7 ZKSCAN8 CACNB3 TWF2 CHORDC1 TRIM38 SLC17A4 PTBP2 FEN1 H4C11 DDN CACYBP SDC3 APOBR LRGUK TMEM132A NISCH RASSF1 WNT10B FHIP1A SPNS1 KIAA0040 ZSCAN12 NLRC4 CACNA2D2 KLHDC8B PGBD1 GATB H4C3 DPF3 SERPINC1 ACO2 IL27 TMEM258 NPIPB6 PAWR
Column: 41467_2024_52222_MOESM4_ESM.xlsx-Supplementary_Data_14-Supplementary_Data_14_The_prioritized_genes_identified_by_MAGMA_software_for_cognitive_processing_accuracy

Genes (430): RBM6 H2BC12 H4C4 WBP2NL KCNJ4 POLR3H POLR2F CHORDC1 BTN3A2 ARIH2 TWF2 ZKSCAN4 EIF3C MST1 RAD54L2 H2AC4 QRICH1 OR2J1 RBM25 ABT1 H3C3 RIPOR2 FSD2 H3C12 SLC17A1 NEDD9 ATF5 H1-2 GPX6 KMT2D OR2W1 BTN2A1 APEH CLNK FADS1 POM121L2 RASSF1 OR2H1 CACNB3 ZNF322 PBRM1 NT5DC2 H3C10 MYRF ACO2 XRCC6 TLR9 KIAA0040 FHIP1A PKNOX2 H4C2 MGAT3 RC3H1 KDELR3 PAPLN H2AC17 ATP13A1 DNAH1 GCC1 LMBR1L RPL3 SHISA8 HNRNPUL2 NEK4 H3C8 PTBP2 CDC7 LPAR2 HOOK2 RCN3 TNN B4GALT2 ALAS1 SULT1A1 NAGA NDUFAF3 DHH NR1D2 CHEK1 H2AC7 EIF3CL CCDC134 KLHDC8B ATP6V0B UBD SEMA3F RNF123 GATB CUL7 TRIM38 KLC4 SPAST H4C1 TMA7 RABEP2 OR2J2 SDC3 CUL9 HYAL3 TMEM258 SERPINC1 USP4 FEZ1 ZNF638 TCTA CACNA1I SEPTIN3 SFMBT1 TUFM SYNGR1 ZNF318 ANKRD45 DAND5 SRF SAXO2 NPIPB6 LONRF2 H2AC16 HYAL1 H4C13 SULT1A2 BTN3A3 SLC17A2 GPR52 NUPR1 OR2B3 CYP2D6 INKA1 NAALAD2 ACOT4 SLC39A8 CARMIL1 IFRD2 RFT1 UCN2 EXOC4 NISCH AKTIP CACNA2D2 ZSCAN9 RANGAP1 BIRC6 PEX6 H2BC17 ARMC2 PMM1 DNPH1 CSDC2 H2BC14 PEF1 XPO5 AIMP1 CLN3 MRPL2 CHADL OR2B6 H3C4 ZSCAN31 BANK1 TRAIP BTN3A1 DAGLA H2BC15 OR11A1 SCAND3 MON1A FOXO3 NPIPB7 SLC17A4 OR5V1 AMIGO3 MEF2C DDN SYT1 NOSIP HMGN4 ITIH1 SLC30A6 ZNF800 OR10C1 APOBEC3D NPIPB8 TEF STAB1 CENPM ZSCAN16 IP6K2 ITIH3 SREBF2 CPT1C NPIPB9 FAIM2 L3MBTL2 H2BC11 STIMATE NCKIPSD ATF4 TANK ZKSCAN3 CSNK1E SPCS1 NFIX H2AC11 ZNF391 GMPPB H4C3 LRGUK ZC3H7B BTN2A2 H4C8 PPM1M CCDC24 PRPH2 MRPS14 TUBA1C TET2 MIEF1 KDM4A LY6H GOLGA6L10 ACOT2 H2BC5 RPL15 ATXN2L OR2J3 XDH NLRC4 CAMKV DYSF OR2B2 H3C11 CHCHD3 NKIRAS1 TMEM132A ZBTB37 PBX4 ST3GAL3 GPX1 TMEM89 RBL2 UBE2D3 PRR12 CYB561D2 H4C5 SND1 GOLGA6L9 ZNF311 H3C1 VRK2 TEX261 TCF20 CACYBP H1-5 H1-6 MAD2L1BP RPS11 SNU13 MAPKAPK3 DARS2 CD19 P4HTM ARHGAP15 HEATR4 MAU2 OR12D3 OR2H2 PTP4A2 RHOA DRC2 RRAS HCRTR1 AFF3 GRM3 MAS1L H2AC15 TAB1 ELAPOR2 DPF3 DNASE2 SLC6A9 H3C2 SLC9C2 ARF3 TNFRSF13C PSMD14 DCAF4 GLYCTK TMEM170B CALN1 COL16A1 GLT8D1 GMIP SLC17A3 H2BC3 HDGFL3 H2AC13 YJEFN3 ATP2A1 AKR1B10 MAN2B1 PRRG2 SOX11 TUBA1B MEX3B PRSS48 PTK7 OR12D2 IRF3 NPRL2 SERINC2 BSN TRIM27 ZSCAN23 HEMK1 UBA7 FKBP11 RPS17 RABGAP1L GNAI2 C3orf18 BARHL2 PSEN1 H2BC13 PPA2 CCDC71 WDR6 AMT ZNF101 H2AC14 IHO1 HS3ST1 MST1R WNT10B APOBEC3A NICN1 FEN1 C3orf62 FLT3LG WDR82 GNL3 PHETA2 SPNS1 YIPF4 SLC26A6 OR14J1 XPNPEP3 PPIL6 TTBK1 NKAPL XPO6 H2AC6 ITIH4 ADGRB1 IL27 PAWR SGF29 TREX1 MCEE PGBD1 AKAP6 GATAD2A PRKAR2A FADS2 PRKCD MUSTN1 ZFYVE1 NFATC2IP DAG1 FCGRT ATRIP IPO13 ZNF184 SCGN ALDH16A1 ZNF165 H4C12 GANAB BTBD1 LSMEM2 ACOT1 LRRC4 SCAF1 GNAT1 RBM5 DALRD3 TSNARE1 PRSS16 PDIA6 SBK1 H4C11 H1-1 BCL11A BTN1A1 HFE C15orf40 ARTN ZKSCAN8 NDUFA6 SH3D19 ADGRB2 SMDT1 IP6K1 CPEB1 DOCK3 POC1A MEI1 C1QL4 TJAP1 SEMA3G APOBR ZSCAN12 DESI1 UQCC5 FADS3 TRPM4 AP3B2 EP300 CDHR4 TLE1 TM6SF2 PRKAG1 DPH2 RHEBL1 HOMER2 GCDH LAT PRDX6 SH2B1 GNMT GABBR1
Column: 41467_2024_52222_MOESM4_ESM.xlsx-Supplementary_Data_14-Unnamed_1

Genes (430): PTBP2 TRIM38 ACOT1 PTP4A2 ARTN ABT1 BTN1A1 TLE1 NCKIPSD CSNK1E GPR52 LRRC4 SLC9C2 NFATC2IP SERPINC1 CACNB3 AKR1B10 ATP2A1 NPRL2 TSNARE1 PRSS48 SPAST GCC1 GCDH ZKSCAN3 H2AC17 IP6K2 SFMBT1 ZNF391 FCGRT OR10C1 H2BC14 H2BC3 LRGUK SYT1 CACNA2D2 BIRC6 H1-5 PPM1M SHISA8 DHH FOXO3 MGAT3 ACO2 SLC17A1 GANAB SPNS1 CD19 SLC17A2 H3C11 IHO1 CDC7 PHETA2 RPS11 POM121L2 OR12D3 OR2H1 TMEM132A ZSCAN9 PRKAR2A SNU13 SPCS1 TTBK1 ZFYVE1 GOLGA6L10 ARHGAP15 ARF3 PAPLN PSEN1 ATF4 RAD54L2 RFT1 XRCC6 MAPKAPK3 PAWR PRKCD DAG1 NOSIP SLC26A6 L3MBTL2 H4C8 ARIH2 TEX261 BTN3A2 LMBR1L PTK7 GLT8D1 GLYCTK USP4 PRR12 TNFRSF13C MIEF1 CHADL RHOA APOBEC3D EIF3C ZNF165 GABBR1 NDUFA6 HCRTR1 ZNF800 DNAH1 FADS2 TUBA1B LAT FSD2 VRK2 GMIP WDR82 ZNF638 ZSCAN23 BARHL2 HS3ST1 TRPM4 NEDD9 TUFM H1-2 H2BC11 UBE2D3 NKIRAS1 H3C12 KCNJ4 RIPOR2 BTN2A2 H2BC13 ADGRB1 BANK1 BTN3A1 RPL3 SRF H4C4 ZSCAN12 NPIPB7 COL16A1 MAS1L UBA7 UCN2 PPA2 CLNK ATXN2L GNAI2 YIPF4 LSMEM2 MON1A RASSF1 IL27 SLC6A9 ADGRB2 ACOT4 SCAF1 ITIH1 TEF HEMK1 H2AC15 GNL3 HEATR4 GATB ATP6V0B GATAD2A PRDX6 SOX11 NPIPB8 AIMP1 RBM5 H2BC12 HFE ITIH4 NISCH SH3D19 TMEM170B FHIP1A OR2B6 H3C3 OR12D2 HYAL1 OR2W1 PSMD14 ATP13A1 ZSCAN31 CACYBP STIMATE CPT1C SLC30A6 CALN1 XDH H4C13 AP3B2 RABGAP1L SEMA3G ATRIP FNDC3A POLR3H KIAA0040 POC1A GMPPB KLC4 FEN1 OR2B2 SLC39A8 OR2J1 ZNF101 ELAPOR2 FKBP11 KMT2D H4C12 CACNA1I OR2H2 CPEB1 MST1 H2AC16 NEK4 CSDC2 HYAL3 PRRG2 CHCHD3 TCTA SULT1A1 SH2B1 LY6H NICN1 FEZ1 H3C10 H2BC15 BTN3A3 RBM25 QRICH1 FLT3LG MUSTN1 CHEK1 ZNF311 H2BC17 TM6SF2 H4C2 NLRC4 OR11A1 MAU2 MRPS14 OR2J2 FADS3 H3C8 GNMT ZKSCAN8 DDN CDHR4 MST1R SLC17A3 C3orf18 CHORDC1 POLR2F TJAP1 ZNF322 NDUFAF3 SGF29 TNN DARS2 CENPM H2AC6 RABEP2 GPX6 OR14J1 ACOT2 CYP2D6 DPF3 SAXO2 H4C1 NKAPL INKA1 OR5V1 ALAS1 PEF1 RCN3 H4C11 SREBF2 TANK TUBA1C PRKAG1 PDIA6 MRPL2 TRAIP DOCK3 RRAS H3C4 IPO13 DESI1 ITIH3 EP300 CUL7 TLR9 H2AC7 ZSCAN16 XPO6 MAD2L1BP H2AC13 DAND5 KDELR3 GRM3 H2AC14 H3C2 TET2 NUPR1 DAGLA TREX1 H4C3 XPNPEP3 CCDC71 H1-6 DALRD3 WNT10B CCDC134 BTBD1 HMGN4 NT5DC2 CCDC24 SDC3 MEI1 SCAND3 RNF123 ST3GAL3 KDM4A DNPH1 PRPH2 HOMER2 SEPTIN3 HNRNPUL2 MEX3B IRF3 DNASE2 UBD DCAF4 ZBTB37 FAIM2 SULT1A2 AKAP6 KLHDC8B NAALAD2 XPO5 EIF3CL P4HTM RHEBL1 PBX4 RBL2 CYB561D2 RBM6 CARMIL1 C3orf62 H2BC5 PRSS16 ATF5 DYSF CUL9 ALDH16A1 STAB1 YJEFN3 CAMKV BTN2A1 ZC3H7B SCGN LPAR2 GPX1 ZNF184 NPIPB9 ARMC2 NR1D2 RANGAP1 RPS17 DPH2 FADS1 SMDT1 RPL15 SBK1 APOBEC3A BCL11A ANKRD45 MCEE APEH TMEM258 AKTIP H4C5 H2AC4 MAN2B1 MEF2C SYNGR1 ZNF318 PBRM1 SLC17A4 APOBR SND1 MYRF IFRD2 TRIM27 NPIPB6 H1-1 LONRF2 SERINC2 TCF20 TWF2 H3C1 PMM1 GOLGA6L9 OR2B3 IP6K1 WBP2NL PPIL6 SEMA3F PEX6 C15orf40 PKNOX2 CLN3 NAGA NFIX WDR6 AFF3 ZKSCAN4 GNAT1 OR2J3 EXOC4 HOOK2 UQCC5 C1QL4 RC3H1 TMEM89 PGBD1 BSN H2AC11 AMT B4GALT2 TAB1 TMA7 AMIGO3 DRC2
Column: 41467_2024_52222_MOESM4_ESM.xlsx-Supplementary_Data_14-Unnamed_8

Paper: PMC11379965
